Gene lists read by software from the paper's tables and supplementary files (Rummagene). Names were converted to human gene symbols, whatever the organism studied; row order is not kept.

Genes (22): CDC34, UBE2B, UBE2C, UBE2D1, UBE2D2, UBE2D3, UBE2D4, UBE2E1, UBE2E2, UBE2E3, UBE2G1, UBE2H, UBE2J2, UBE2L3, UBE2N, UBE2Q1, UBE2Q2, UBE2R2, UBE2S, UBE2T, UBE2V1, UBE2W
Column: sciadv.adh0123_sm.pdf-0-UBE2A

Paper: PMC10971424
